Paper: PMC7268424
Source: Rummagene, which extracts columns of genes from supplementary tables. Genes are given as human symbols even where the study used another organism, and not in the table's order.

Column: 12987_2020_Article_198.nxml--Target
Caption: and concentration of mRNA were assessed by measuring the absorbance at 260, 280, and **3**  DNA primers used for the analysis of efflux transporter and CYP enzyme mRNA expression in the endothelial monolayer from the BBB and BBTB modelsP-gpRBCRPMRP1MRP2CYP1A1CYP1B1CYP2D6CYP2S1CYP2U1Cyclophilin A
Genes (6): ABCG2 CYP1A1 CYP1B1 CYP2D6 CYP2S1 CYP2U1
